Paper: PMC8443960
Source: Rummagene, which extracts columns of genes from supplementary tables. Genes are given as human symbols even where the study used another organism, and not in the table's order.

Column: 41392_2021_753_MOESM3_ESM.xlsx-cluster1-Unnamed_1
Caption: four stage-dependent expression patterns (Fig. 4a) and their related gene sets (Fig. 4b, Data **S2**)  Data S2
Genes (1195): A1BG, AARD, ABHD17A, ABI3, ABLIM1, ACRBP, ACTG1, ACTN1, ACTN4, ACTRT3, ADAD2, ADAM19, ADAM23, ADAM28, ADAM8, ADAMTS1, ADAMTS14, ADGRD1, ADGRE5, ADGRG1, ADGRG3, ADGRG5, ADRB2, ADTRP, AGTRAP, AHNAK, AHR, AIF1, AK5, AKAP19, AKAP9, AKR1C3, ALDH1A1, ALOX5AP, ANK1, ANK3, ANKRD11, ANKRD26, ANKRD36C, ANKRD55, ANKS1B, ANTXR2, ANXA1, ANXA2, ANXA3, ANXA4, ANXA5, AOAH, AP3M2, APBA2, APLP2, APMAP, APOBEC3C, APOBEC3G, APOBEC3H, APOBR, APOL4, APOL6, AQP3, ARAP2, AREG, ARHGAP10, ARHGAP15, ARHGAP18, ARHGAP24, ARID4A, ARID5B, ARL4A, ARL4C, ARMH1, ARPC1B, ARPC5L, ASCL2, ASMT, ATF3, ATF7IP2, ATG2A, ATP2A1, ATP2B1, ATP2B4, ATP5PO, ATP8B4, AURKA, AUTS2, B3GNT7, B4GALT1, BACH2, BAIAP3, BATF, BAX, BAZ2B, BBC3, BCL11B, BCL2, BCL2L1, BCL2L11, BCL3, BCL7A, BCLAF1, BDP1, BEND4, BHLHE40, BIRC3, BNC2, BOD1L1, BPTF, BRCA1, BRD2, BST2, BTG2, C12orf75, C19orf84, C1QC, C1orf162, C1orf21, C2, C20orf204, C8G, CA2, CACNA2D4, CADM1, CALHM6, CALR, CAMK4, CAPN12, CARS1, CATSPER1, CAV1, CAVIN2, CBLB, CCDC112, CCDC141, CCDC146, CCDC148, CCDC152, CCDC18, CCDC3, CCDC34, CCDC85C, CCDC88A, CCL18, CCL20, CCL23, CCL3, CCL3L1, CCL4, CCL4L2, CCL5, CCND2, CCNH, CCNL1, CCR1, CCR10, CCR3, CCR4, CCR6, CCR8, CD101, CD160, CD163, CD2, CD200R1, CD22, CD226, CD244, CD247, CD27, CD28, CD300A, CD300C, CD320, CD38, CD4, CD40LG, CD5, CD52, CD55, CD6, CD63, CD69, CD7, CD70, CD74, CD79A, CD82, CD83, CD84, CD8A, CD8B, CD8B2, CD9, CDC14A, CDC42EP3, CDCA7, CDH26, CDHR1, CDK2AP2, CDK6, CDKL2, CDKN1A, CDKN1B, CDKN2A, CDKN2D, CDT1, CEACAM4, CEBPD, CEMIP2, CENPE, CENPF, CENPK, CEP126, CEP290, CEP350, CEP78, CERCAM, CES1, CETP, CFH, CH25H, CHAC1, CHD1, CHD3, CHD4, CHD7, CHDH, CHI3L2, CHMP1B, CHMP7, CHN1, CHST12, CHST2, CISD3, CITED2, CKMT2, CLDN5, CLDND1, CLEC3B, CLIC1, CLIC3, CLSPN, CLU, CMC1, CMKLR1, CMPK2, CMSS1, CMTM6, CMTM8, CMYA5, CNFN, CNTLN, COBLL1, COL18A1, COL4A3, COL6A2, COL9A2, COLQ, CORO1B, COTL1, CPNE2, CPNE9, CPXM1, CREB3L3, CREM, CRIP1, CRIP2, CRTAM, CRYBA4, CSF2RB, CSF3R, CSGALNACT1, CSKMT, CSRNP1, CST3, CST7, CTBP2, CTLA4, CTSA, CTSC, CTSD, CTSH, CTSL, CTSW, CX3CR1, CXADR, CXCL10, CXCL8, CXCR2, CXCR4, CXCR5, CXCR6, CXXC5, CXorf58, CYB561, CYB5D2, CYBA, CYGB, CYLD, CYP1B1, CYRIA, CYSLTR1, DAAM1, DAB2, DAPK1, DDAH2, DDIT3, DDIT4, DDIT4L, DDX3X, DDX3Y, DENND2D, DENND3, DERL3, DGKA, DIP2A, DMGDH, DMKN, DNAH6, DNAJA1, DNAJB1, DNAJC1, DNAJC12, DOK2, DOK7, DPEP3, DPP4, DRAXIN, DRC8, DSC1, DSEL, DSG2, DST, DTHD1, DTL, DUSP1, DUSP2, DUSP4, DUSP6, DYNC2I1, DYNLL1, DZIP3, E2F1, E2F3, EDA, EEA1, EEF1A1, EEF1B2, EEF1G, EEF2, EEIG1, EFHD2, EGLN3, EGR2, EIF2AK2, EIF3E, EIF4G3, EML4, ENC1, ENDOU, ENKUR, EOMES, EPHA4, EPHB6, EPHX2, EPSTI1, ERBB2, ERFE, ERICH3, ERN1, ESF1, ETV1, EXOC3L1, EYA2, EZR, F13A1, F2R, F5, FABP5, FADS1, FAM114A1, FAM13A, FASLG, FBXO6, FCER1G, FCGR1A, FCGR2B, FCGR3A, FCGR3B, FCRL3, FCRL6, FES, FEZ1, FGFBP2, FGL2, FGR, FHL3, FKBP5, FLNA, FLT3LG, FN1, FNDC3B, FOSL2, FOXP1, FRY, FSTL4, FXYD1, FXYD7, FYN, G6PD, GABARAPL1, GADD45A, GADD45B, GALNT2, GALNT6, GAPDH, GAS7, GATA3, GBP1, GBP2, GBP4, GBP5, GCSAM, GFOD1, GFPT2, GIMAP4, GIMAP6, GINS2, GK5, GLIPR1, GLIPR2, GLRX, GLUL, GNA15, GNAL, GNG11, GNG2, GNLY, GNPTAB, GOLGA4, GOLGB1, GOLIM4, GOLM1, GP9, GPA33, GPR141, GPR155, GPR171, GPR183, GPR34, GPR55, GPR65, GPRIN3, GREM2, GRIK4, GSAP, GSN, GSTP1, GTF3C1, GZMA, GZMB, GZMH, GZMK, GZMM, H1-0, H1-10, H1-2, H1-3, H1-4, H1-5, H2AC11, H2AC12, H2AC16, H2AC17, H2AC19, H2AC20, H2AC21, H2AC4, H2AC6, H2AC8, H2AX, H2BC14, H2BC15, H2BC18, H2BC4, H2BC7, H3C1, H3C10, H3C3, H3C7, H4C2, H4C3, H4C6, H4C8, HAPLN3, HAVCR2, HBA1, HBA2, HBB, HBQ1, HCK, HCST, HDAC9, HELZ2, HERC5, HERC6, HERPUD1, HES4, HEXIM1, HIPK2, HLA-DMA, HLA-DPA1, HLA-DPB1, HLA-DQA1, HLA-DQA2, HLA-DQB1, HLA-DRA, HLA-DRB1, HLA-DRB5, HLA-G, HMGN5, HMMR, HNRNPA1, HNRNPA1L3, HNRNPLL, HOPX, HOXA10, HOXA4, HOXA9, HOXC5, HPGD, HRH2, HSH2D, HSPA2, HSPA5, HSPB1, HVCN1, ICOS, ID2, ID3, IDI1, IDS, IER2, IER5, IFI16, IFI27, IFI35, IFI44, IFI44L, IFI6, IFIT1, IFIT2, IFIT3, IFITM2, IFITM3, IFNG, IFNGR1, IFRD1, IKZF2, IKZF3, IL10RA, IL12RB2, IL17A, IL18, IL18R1, IL18RAP, IL1R1, IL23R, IL2RA, IL2RB, IL32, IL3RA, IL4I1, IL6R, IL6ST, IL7R, IL9R, IMPDH2, INF2, INPP4B, INSIG1, IQGAP1, IQGAP2, IRAG1, IRF1, IRF4, IRF7, IRF8, IRS2, ISG15, ISG20, ITGA1, ITGA4, ITGA6, ITGAL, ITGAM, ITGAX, ITGB1, ITGB2, ITM2A, ITM2C, ITPRIP, ITPRIPL2, IVNS1ABP, JAK1, JAKMIP1, JAKMIP2, JAZF1, JCHAIN, JUN, JUNB, JUND, KAT6B, KCNG1, KCNK6, KCNQ2, KDM6B, KDSR, KIF14, KIF15, KIF19, KIF20B, KIF21A, KIF26B, KIF3A, KIFC3, KIR2DL1, KIR2DL3, KIR3DL1, KIR3DL2, KLF10, KLF2, KLF3, KLF4, KLF6, KLHL14, KLHL4, KLRB1, KLRC1, KLRC2, KLRC3, KLRC4-KLRK1, KLRD1, KLRF1, KLRG1, KLRK1, KMT2A, KRT1, KRT81, L1CAM, LAG3, LAIR1, LAIR2, LAMP3, LAT2, LAYN, LCNL1, LCP1, LDB2, LDHB, LDLR, LDLRAP1, LEF1, LEPROTL1, LETM2, LGALS1, LGALS3, LGALS3BP, LGALS9, LGALS9B, LGALS9C, LGR6, LILRB1, LIM2, LIMA1, LIMS1, LITAF, LMNA, LMO4, LPAR6, LPCAT1, LPGAT1, LRMDA, LRRC17, LRRCC1, LRRN3, LST1, LTA, LTB, LY6E, LYAR, LYN, LYST, LYZ, MACF1, MAF, MAFF, MAL, MAML2, MAP3K1, MAP3K7CL, MAP3K8, MAP7D3, MAP9, MAPK1, MAPK8IP2, MAPRE2, MARCKSL1, MAST4, MATK, MATN2, MBOAT2, MCAM, MCL1, MCM2, MCOLN2, MCTP2, MDFIC, MEF2C, MEOX1, METRNL, MGAM, MIB2, MID1IP1, MIDN, MIS18BP1, MKI67, MLC1, MMP23B, MMP9, MNDA, MPIG6B, MS4A1, MS4A6A, MSC, MSN, MT1E, MT1F, MT2A, MT3, MTSS1, MX1, MX2, MXD1, MYADM, MYBL1, MYBL2, MYC, MYH10, MYH9, MYL9, MYLIP, MYO1E, MYO1F, MYO1G, MYO3B, MYOM2, MYRF, MZB1, N4BP2, NBEAL1, NBPF10, NBPF14, NBPF15, NBPF19, NBPF20, NCAM1, NCAPG2, NCF1, NCF4, NCR1, NCR3, NDUFB8, NEDD4L, NEFM, NEIL1, NELL2, NEU1, NEXN, NFATC2, NFKB1, NFKB2, NFKBIA, NFKBID, NFKBIZ, NHERF1, NIBAN1, NIBAN3, NKG7, NMUR1, NOSIP, NPDC1, NPIPB11, NPIPB4, NPIPB9, NPTX1, NR1D1, NRGN, NRIP1, NRXN2, NSG1, NSRP1, NT5DC4, NUCB2, NXF3, OAS1, OAS2, OAS3, OASL, ODC1, ODF2L, ORAI2, OSBPL5, OSM, OTOF, OXNAD1, PABPC1, PABPC4, PAG1, PAGE5, PALLD, PARP9, PASK, PATJ, PATL2, PBK, PBXIP1, PCBP3, PCED1B, PCNT, PCSK1N, PCSK5, PDCD1, PDCD4, PDE3B, PDE4B, PDE4D, PDE4DIP, PDE6G, PDGFD, PDGFRB, PDK1, PDLIM1, PECAM1, PEG10, PELI1, PER1, PERM1, PERP, PF4, PFN1, PGA3, PGBDF, PHACTR2, PHIP, PHLDA1, PHPT1, PID1, PIK3AP1, PIK3IP1, PIK3R1, PIM1, PIM2, PIMREG, PKIA, PKIB, PKMYT1, PLA2G2C, PLAAT2, PLAAT3, PLAC8, PLCG2, PLEC, PLEK, PLEKHG3, PLOD1, PLP2, PLSCR1, PLXDC1, PLXDC2, PLXNA4, PMAIP1, POF1B, POFUT4, POLR2A, POU2AF1, POU2F2, PPARG, PPBP, PPM1L, PPP1R15A, PPP1R18, PPP1R9A, PPP2R2B, PPP2R5C, PRAM1, PRDM1, PREX1, PRF1, PRKCB, PRKCG, PRMT9, PROK2, PRR5L, PRSS23, PRSS57, PSAT1, PTCH2, PTGDR, PTGDR2, PTGER2, PTGER4, PTGES, PTGIR, PTGS1, PTMS, PTPN12, PTPN18, PTPN22, PTPN6, PTPRCAP, PTPRE, PTTG1, PYCARD, PYHIN1, PYROXD2, RAB11FIP1, RAB27A, RAB29, RAB37, RADX, RAMP1, RAMP3, RAP1GAP2, RASIP1, RASSF1, RASSF4, RB1CC1, RBM24, RCAN2, RCAN3, RCBTB2, REL, RELB, RESF1, RGCC, RGS1, RGS10, RGS18, RGS2, RGS3, RGS9, RGS9BP, RHBDL1, RHEX, RHOB, RHOBTB3, RHOC, RND1, RNF19A, RORA, RORB, RORC, RRAD, RRBP1, RRM2, RSAD2, RUBCNL, RUMY2, RUNX2, RUNX3, S100A10, S100A11, S100A13, S100A4, S100A6, S100A8, S100A9, S100PBP, S1PR1, S1PR5, SAMD3, SAMD9, SAMD9L, SAMSN1, SASH3, SAT1, SATB1, SCART1, SCIMP, SCLT1, SCRN1, SCT, SDF2L1, SDR42E2, SELL, SEMA3G, SEMA4A, SEPTIN11, SERINC5, SERPINE2, SERPINF1, SERTAD1, SERTAD3, SESN1, SESN3, SFTA2, SGK1, SH2D1A, SH2D1B, SH2D2A, SH3BGRL3, SH3YL1, SIGLEC7, SIPA1L2, SIRPG, SIT1, SKAP2, SKIL, SLA2, SLAMF1, SLAMF7, SLC15A4, SLC1A5, SLC2A3, SLC34A1, SLC38A2, SLC40A1, SLC4A10, SLC6A13, SLCO4C1, SLF1, SLFN5, SMC2, SMC4, SNX7, SOCS1, SOX4, SPARC, SPATS2L, SPIB, SPINT2, SPN, SPOCD1, SPON2, SPRY1, SPRY2, SPTBN1, SQLE, SRGN, SRSF7, STARD3NL, STAT1, STMN1, STMN3, STOM, SUSD3, SYCP2, SYK, SYNE1, SYNE2, SYNGR1, SYT11, SYTL2, SYTL3, TAB2, TAF4B, TAGAP, TAGLN2, TAMALIN, TANC1, TBC1D4, TBCC, TBX21, TBXAS1, TC2N, TCEA3, TCF7, TECTA, TENT4B, TENT5A, TENT5C, TESC, TESPA1, TFDP2, TGFBR2, TGFBR3, THEM4, THEMIS, TIAM1, TIGIT, TIMD4, TIMP1, TIPARP, TKTL1, TLCD4, TLE1, TLN1, TM4SF19, TMEM107, TMEM123, TMEM204, TMEM273, TMIGD2, TNF, TNFAIP2, TNFAIP3, TNFRSF17, TNFRSF18, TNFRSF1B, TNFRSF25, TNFRSF4, TNFRSF9, TNFSF10, TNFSF13B, TNFSF8, TNFSF9, TNIP3, TOB1, TOX, TPBG, TPM4, TPR, TPST2, TPT1, TSC22D3, TSHZ2, TSPAN15, TSPAN2, TSPAN32, TSPOAP1, TSPYL2, TSPYL4, TTC16, TTC3, TTC36, TTC38, TTC39C, TTK, TTN, TUBA1A, TUBA1B, TUBB1, TUBB2A, TUBB3, TUBB4B, TUSC3, TXK, TXNIP, TYMP, TYROBP, UBXN11, UCP2, UHRF1, ULBP1, ULBP2, USP10, USP18, USP28, USP46, UTRN, UTS2, VASP, VAV3, VCAM1, VCAN, VCL, VEPH1, VIM, VSTM2B, WDR62, WDR74, WDR86, WNT10A, XAF1, XBP1, XCL1, YBX3, YPEL5, YWHAH, YWHAQ, ZBP1, ZBTB16, ZBTB32, ZBTB38, ZC3H12A, ZEB2, ZFP36, ZFP36L1, ZFP36L2, ZMAT1, ZMYND15, ZNF229, ZNF331, ZNF683, ZNF80, ZNF90

Column: 41392_2021_753_MOESM3_ESM.xlsx-cluster2-Unnamed_1
Caption: four stage-dependent expression patterns (Fig. 4a) and their related gene sets (Fig. 4b, Data **S2**)  Data S2
Genes (58): ADM, BEX1, C1orf116, CA6, CCR9, CD248, CDO1, CHRNA1, CPA5, CPE, CR1, CYTL1, DAB2IP, EDN3, FAM171A2, FOXP3, FUT7, GALR2, GEM, IL10, IL26, KRT23, LDHD, LIPF, LYPD6B, ME1, MMP28, MNS1, MSX2, MT1H, MYBPC2, NOS1AP, NRIP3, NRN1, NYNRIN, OTOA, PACSIN1, PCDHGC3, PNLDC1, RAB36, REG4, ROR1, SERPINE1, SLC16A14, SLC47A1, SMIM10, SPINK2, TCEAL2, TIE1, TNFRSF11A, TOX2, TPH1, VSIG2, WNT11, ZG16B, ZMAT4, ZNF215, ZNF474

Column: 41392_2021_753_MOESM3_ESM.xlsx-cluster3-Unnamed_1
Caption: four stage-dependent expression patterns (Fig. 4a) and their related gene sets (Fig. 4b, Data **S2**)  Data S2
Genes (93): ACE, ADORA2B, AIRE, ARC, ARHGEF40, BAMBI, BLK, BMP2, BNIP5, C19orf33, C2, CBLN3, CDC20B, CDC25C, CDH1, CEL, CLNK, COL4A4, COL5A3, CXCL2, CYSRT1, DKK3, DNAAF4, EGFL7, EGR1, ELANE, EMP1, EPGN, FAAH2, FFAR2, FOS, FOSB, FOXJ1, GADD45G, GDF10, GJA1, GNG8, HBEGF, HES1, HPSE2, HSD11B1, ICAM4, ID1, IER3, IL13, IL17RB, IL2, ITGB3, KRT86, LSR, LTK, MAFB, MAP1A, MAP1B, MEIKIN, MME, MTUS2, NEFL, NHS, NR4A1, NR4A2, NR4A3, NT5E, PHLDA2, PKP2, PLEKHA7, PLK2, PRRG4, PRSS35, PTGER1, PTPN13, RASD1, RASL11A, RBKS, RETREG1, RGS16, SCGB3A1, SCN1B, SLC10A1, SLC8A3, SNAI1, SOCS3, SPATA32, SUSD4, SYT15, TDRD9, TLN2, TMIE, TNFSF11, VIPR1, WHRN, ZBTB10, ZCCHC12

Column: 41392_2021_753_MOESM3_ESM.xlsx-cluster4-Unnamed_1
Caption: four stage-dependent expression patterns (Fig. 4a) and their related gene sets (Fig. 4b, Data **S2**)  Data S2
Genes (139): ABO, ADAM12, ADIRF, ALDH3B1, ALOX5, AMPH, ANO2, BACE2, BEX3, BOK, C11orf96, C2, CABLES1, CAPG, CCDC110, CCDC116, CCDC83, CCL25, CCR2, CCR7, CDCP1, CELA1, CHD5, CISH, CLEC11A, CLEC12B, CLMB, CNTNAP1, COL13A1, COL6A3, CTSG, CXCR3, CYP27B1, CYP46A1, DBN1, DEFA3, DGKK, DNER, E2F2, EEPD1, ERBB3, EVPL, F7, FAM124B, FAM153A, FAM161A, FAM177B, FAT4, FBLN2, FBLN5, FBLN7, FHIP1A, FHIT, FLT4, FMC1-LUC7L2, FOXB1, FXYD2, GAB1, GALNT13, GATA2, GIMAP5, GML, GPR15, GPR25, GSTM2, GUCY1A1, H2BC3, HBZ, HPGDS, HSPA1B, IFITM10, ITGA2B, ITGAD, JAML, KCNK17, KIR2DL4, KIT, KRT72, KRTAP5-2, LCN2, LILRA4, LILRB4, LNX1, LYPD2, MARVELD2, MGLL, MOXD1, MS4A3, MSRB3, MT1G, MXRA8, NEFH, NINL, NOG, NRCAM, NRP2, OXTR, PF4V1, PHLDA3, PI16, PLD4, PLEKHF1, PMCH, PPP1R14A, PRCD, PRG4, PRRG3, PRSS33, PTGDS, PVRIG, RAI14, RALGPS2, RBPMS2, RETN, RFPL2, RHOXF1, RIC3, RTKN2, S100B, SCML1, SH3BGRL2, SLC1A7, SNED1, SPTSSB, STAB1, SYBU, SYCE1, TCF4, TEC, TMEM176A, TNFSF14, TNFSF4, TTLL10, TYMS, VDR, VSIG4, XCL2, ZNF521, ZP1
